Gene lists read by software from the paper's tables and supplementary files (Rummagene). Names were converted to human gene symbols, whatever the organism studied; row order is not kept.

Genes (9): CNOT3, VPS13B, PRSS12, KMT2C, KAT6A, PUS7, DYM, OSGEP, KIFBP
Column: 12920_2023_1534_MOESM1_ESM.docx-0-Gene
Caption: was 25, which is in the normal range (6 to 44 CGG; Supplemental Figure **S1**)  Supplementary Material 1

Genes (11): SYT6, PHTF1, BCL2L15, HIPK1, DCLRE1B, AP4B1, RSBN1, OLFML3, PTPN22, MAGI3, TRIM33
Column: 12920_2023_1534_MOESM1_ESM.docx-1-Gene
Caption: was 25, which is in the normal range (6 to 44 CGG; Supplemental Figure **S1**)  Supplementary Material 1

Paper: PMC10207759
